Gene lists read by software from the paper's tables and supplementary files (Rummagene). Names were converted to human gene symbols, whatever the organism studied; row order is not kept.

Genes (155): SPATA2L, TICAM1, SLC22A4, BACH2, TMEM116, VAMP8, ANPEP, DUS2, NT5C2, STAT3, NEMP1, DCLRE1B, MAU2, SVBP, SP4, TNFRSF18, INPP5B, VAV3, UBE2L3, PTPA, RBM6, UBA7, ZCCHC7, RPAP1, TNNT3, AP4B1, MSRA, BCKDK, PHF13, CD69, RSBN1, TAGLN, ULK3, SLC22A5, ATP13A1, DHX38, FCRL3, KLHL42, CD247, TCEA2, FADS2, UBE2Z, IRF3, PIH1D1, MYBPC3, CEP55, VPS33B, SPI1, PPP1R1B, PTPN22, ZNF668, INO80E, SNX17, ACADVL, KANSL1, ALDH9A1, LPL, MFHAS1, TRADD, TENT4B, SERPING1, PBX3, FURIN, NR1H3, GSDMB, CRAT, TRIM38, KYAT3, BLK, RERE, SF3A3, TMEM71, LIME1, UTP4, ARID5B, FES, TTC38, SESN1, GLS, CLDN23, ERP29, CDK10, CD226, CSK, PIGV, CD68, GATAD2A, MPI, SYN2, XKR6, SPG7, ZNF318, RHOC, WIPF1, FCHO2, GRINA, TYK2, SIPA1, ZDHHC18, ADCY7, TBKBP1, SMAD3, GGNBP2, ATP6V0D1, ACP2, SIDT2, MAP6D1, EP300, CLEC2D, SMARCA4, PLEKHA1, CEP68, TPD52L2, NME6, USP38, CLCN6, SYNGR1, ZFP91, NDFIP1, PLA2G4B, PLEC, IFT38, RNASET2, NUFIP2, DNAAF11, TNFSF13, OPRL1, MED8, HP, FADS1, IFITM2, SWAP70, RNF34, FNBP4, CDC16, TEF, IKZF3, SDF4, SH2B3, ORMDL3, TNFSF12, RGS12, NSF, GLO1, USP36, N4BP2L2, ACAP1, AHI1, MOV10, UBASH3A, IL18RAP, ARID1A, NFATC1, BRD7, MED24
Column: 41467_2019_9572_MOESM6_ESM.xlsx-Supplementary_Data_4-Unnamed_3
Caption: unique genes for which expression is significantly associated with 19 medication-taking categories (Supplementary Data **4**)  Supplementary Data 4

Genes (1797): TPPP3, PROX1, SLC4A7, CORO1A, SANBR, AURKAIP1, NRM, TNFSF12, TG, H3C11, CX3CR1, TM4SF5, BLTP3A, FDX2, MLLT10, CD2, DDX39B, ZBTB22, FLOT1, DCAF6, PAM, COL15A1, NEK8, NME9, ERI1, DHX30, RPL13, TNFRSF18, NDUFA13, HMGCR, IFT52, RAB5C, ZHX3, PRRC2A, HLA-DQA2, USP38, ABHD16A, ERAP1, CIDEB, CEBPZ, LY6G5B, SLC39A7, PUS10, POGLUT1, GLS, LDLR, TAF1A, CCR3, C6orf15, DDAH2, INKA1, CENPT, NPPB, HAX1, CARMIL1, THAP11, HPR, NOTCH4, ARL15, UBAC2, PLA2G15, PHIP, CDC27, FOXP1, TLR3, MARVELD3, KANSL1, MAGI3, ZNF391, PRC1, ZNF664, TNNT3, MYH15, ACTR1B, CLEC2D, ARHGEF18, SCT, IL33, MLANA, H2AC15, SHBG, BAD, TMEM88, H2BC11, NMT1, LMOD2, IL21R, H4C5, DHX16, MUC21, UGT3A1, ATG9B, ATP6V0D1, TXNL4B, MAU2, STX1B, NICN1, TNFRSF4, GPR22, RNF43, RPS18, SIK3, NAA25, AGPAT4, AMT, TUBG2, NKAPL, MCCD1, CREB3L1, NSMCE1, ETS1, TPD52L2, MYBPHL, PPP2R1B, CASZ1, ICOS, KIF3A, LAYN, DHODH, NOP2, ATP5MF-PTCD1, PSMB10, CD80, QPCTL, IRF7, MLX, EDNRA, H2AC14, TOP1, NR3C1, IP6K1, ANKH, PTPN2, ELOVL1, GML, PSORS1C2, CEACAM20, DOC2A, PTK2, RANBP10, GPR3, SNU13, HSD11B2, SP9, IL7R, FBXL16, ZNF513, TSLP, BCL3, ABCG8, LEF1, YBX2, GSDMB, IQCN, RRP1B, NBN, HOXB2, OR5B3, HOXA3, CACNB2, CFAP141, CCN4, PSMB8, NPEPPS, OSER1, LDAH, AGRP, MYRF, TGFA, AGBL2, PARD6A, ZAP70, MYL2, UBA7, SNRPD2, PRSS8, LRRFIP2, ATP8B3, ATG4D, TRMT112, ERBB2, CYB561, TRAFD1, GABBR1, HLA-DRB1, SLC22A4, ASGR1, NRROS, SLC35F6, ZKSCAN8, BCL2L15, FADS3, WNT3A, PPM1J, H3C10, C12orf42, PRSS36, CDHR5, CRIP3, ZNF646, OR2J2, HLA-DOB, MTF1, JAZF1, DDB2, NDUFS3, UCKL1, AKAP13, LTBP3, SLC25A37, ARMS2, PKD1L3, CPS1, PRSS53, OR5AP2, SLC22A7, C1QTNF6, SYPL2, ACTA2, NEFH, NDUFS2, VAMP8, DYNC2LI1, RPH3A, CBLB, LSP1, SOX6, PFKFB3, FDXACB1, FADS2, CABCOCO1, IRAK2, GRIFIN, IGSF23, CUTA, ZSCAN31, IFITM2, LZTFL1, LTK, LY6G5C, DLG4, FGF9, NEMP1, AMPD2, HNF4A, RTKN2, RTF1, TIMMDC1, H1-3, NTRK1, ATAT1, ESRP2, ITGB8, PIK3R5, CCHCR1, ACADVL, SLC48A1, GATA3, DOCK6, IFT172, ARMC12, TSPAN8, WHR1, ZSCAN25, RAPGEF3, FCSK, SH2B2, HECTD4, TMCO1, NTN5, VEGFC, PHF13, AP1G1, NAB2, GNL1, H2AC17, RTEL1, FAM89B, MACF1, PYCARD, EIF2B4, EGFL8, CARF, CDK6, OPA3, FNDC4, H4C7, OR4B1, H2BC3, BLK, MYL4, DNAJC11, RP1L1, CTRL, ABHD16B, HCRT, UHRF1, ERAL1, ARHGAP27, DCAF5, PPM1F, AGPAT1, HLA-DOA, H2AC12, RAB34, DENND4C, HOXA13, C8orf74, ARFRP1, NFATC4, PNMT, HSF5, ATG7, PLCB1, H2BC9, VPS37C, HDAC7, MANBA, H4C4, AIF1, ANKFY1, TSPAN4, CYP7A1, GMPPB, CAMKV, LRP5, SDF4, ANP32B, DEFB134, MECOM, KAT5, STAG1, KLF3, ADM5, MKLN1, STN1, CFDP1, GCNT4, HP, CRLF1, OTX1, ARPC1B, H4C6, NR1H3, OR4A47, ZNF322, PSMA5, CTLA4, UBE2J2, HLA-DQA1, APOM, GPR137, HOXA10, PCNX3, TRIM49B, MEPE, TCF19, ATF6B, PBX4, STARD3, WASF2, HOXD3, ARHGEF3, ADCY10, RAC2, CCDC63, ESRRA, SHC2, CSDC2, IRF5, PAGR1, SUGP1, ZKSCAN4, NFU1, ST6GAL1, C4A, PODXL, CLOCK, CHD3, SPATA31H1, OR2J3, SLC34A1, PINX1, ILRUN, DMPK, OR5AR1, WT1, MAP2K7, GIPR, TMEM106C, DCC, ZDHHC18, CDHR4, AKIRIN1, SLC17A3, SLC14A2, PRDM6, ZBTB9, ACVR1B, TBX21, TCF7L2, SUMO1, PRDX5, ITGB3, CETP, ERBB3, TAP1, OVOL1, ELMO1, NUDC, TRIM31, MAP4, GPR18, SVEP1, PLA2G4B, TCF21, YPEL3, PBX3, EEFSEC, PRSS38, MRPL33, ZBTB46, TSBP1, DESI1, ZSCAN9, TEF, KCNJ11, TAT, SOX15, ERP29, C2CD4C, C11orf52, PLGRKT, OR2B6, CD69, SUPT4H1, AGFG1, NR0B2, KIAA0408, TERF2, VPS9D1, RIPOR1, CHST6, OR2H2, EPM2AIP1, KDM2B, UFL1, GHDC, CPT1C, EPOP, SLC10A6, RAD23A, KBTBD4, PPP4C, MAPKAPK5, RPRML, INPP5B, TLCD1, SIK2, RTP5, GPR183, CAMK4, LPP, PLPP3, HNF1A, PTPN13, H1-6, SOX7, SPTBN1, PANX1, CHRNA9, LTA, H4C12, SKIDA1, PPP6R3, ACAP1, NCR3, IZUMO1, TNF, TAFA3, COX5A, GTF2H4, HOXC6, ZFP36L2, TSHR, LEMD2, UMOD, MUCL3, RPL6, PDXK, SLC17A2, MRPS14, CTTN, CATSPERZ, AFAP1, MAPKAP1, TRAT1, CRHR1, CHMP1A, GATAD1, SLC9A4, XRCC6, NEIL1, CCDC83, RBM6, TMEM258, NID2, PHETA1, TMEM39A, CELF1, HMG20A, MTMR3, TMEM95, SENP3, WNT2B, TNXB, SLC35F3, FOXE1, HERC3, SESN1, GPS2, H2AC13, ADAMTSL4, TNFRSF8, MEIOSIN, H2BC17, GFPT1, PURG, OPRL1, GPR25, CTSZ, IRF1, CNTF, PDE1A, CATSPERB, TRIM15, FGF5, ELP6, INPP1, H2BC5, YWHAE, SPATC1, CLIC4, ARL17B, RUVBL1, ENTPD8, UBE2Z, CYTH1, USP24, H1-5, METTL26, GPR61, TRAIP, ATP5MF, RIMKLB, YRDC, MPC2, NKX6-3, HHEX, C12orf76, FEN1, PPFIA1, EPB41L4A, FAS, TICAM1, RPRD2, SMAD3, HIRIP3, OR11A1, ANKRD31, HGFAC, RABGAP1L, PPP1R11, ARPIN-AP3S2, ZDHHC12, GARIN3, GPR52, SYNGAP1, FADS1, TRIM66, BRINP1, ILDR1, NDFIP1, CD68, RAD51C, TNFRSF1B, ARID4B, ASCC2, HBP1, CLDN7, NRBP1, RIMBP3C, PYCR3, USP1, CDIPT, VWA7, BORCS7, PHOSPHO1, BCL2L11, CCR9, HOXA7, MFSD6, C2, BICC1, GAB1, GGCX, MADD, STH, HLA-DRA, TM6SF2, SNF8, EMSY, PSMB9, TCEA2, NECTIN2, JMJD1C, RAB5B, LMAN1L, TRIM37, JPH2, ICA1L, MON1A, NEURL4, TSNAXIP1, F12, SVBP, LOXL1, PMM1, SLC4A1AP, GNAS, CHD4, ZNF184, MYH3, MFHAS1, SLC25A47, WFDC8, ANPEP, CAMP, PPP1R3B, TAOK2, QTRT1, STK11, SEMA3F, PDE8B, RAB2A, HAVCR2, MSL2, TMEM116, FUS, TNFAIP8, BRD7, MTMR9, TNPO1, GMEB2, HAPLN4, RASIP1, GIP, FNBP4, MEI1, SKIC2, ECM1, CRYAB, DNAH11, ZNF385B, HOXA5, SULT1C3, RUNX1, CACYBP, TRIM26, RPP25, SLC35G5, AKR1B10, ADAMTS4, MPI, C1QTNF12, ALDH16A1, SLC44A4, NOL4L, LPXN, SBNO2, TMPPE, H1-1, LY6G6D, H2BC15, TCAP, RPP21, CCDC102A, PDE4C, GP2, PAX2, PLEKHM1, AKR1B1, ACE, MOV10, PLEKHG1, DCLRE1B, KANK2, RETREG3, GRB7, PTPN22, THADA, GNAI3, ITPKA, OR4X1, RBM5, CCDC186, CD28, IL2, LRRC66, HOXC5, UBE2E2, PTPRJ, PRDM8, LTB, EXOSC6, TIMD4, POLK, MSANTD1, ERMP1, ARF1, TMEM236, MPIG6B, RAB1A, CYP1A1, GLIS1, CYP11B1, TRAPPC6A, AUTS2, HYI, ZPBP2, BANK1, FUCA1, CCR6, TRPS1, HIVEP2, ADAM30, TARS2, VAMP5, RSBN1, GFOD2, CDC123, BMP8A, HAUS8, HOXC4, XCR1, OR9G4, ADAD1, PGBD1, H3C8, LIME1, ZMIZ1, C11orf58, TMPRSS11E, SLC22A5, DNM2, ESYT3, MYLIP, TSHZ3, UBAP2L, CCNI2, PHF5A, RGS12, CLDN23, GNAT1, KAT2A, APEH, CYP11A1, BAG3, SMARCC1, CMIP, ORMDL3, CCDC170, LST1, FAM133B, C1orf167, ZNF394, SLC9A2, HSPA1L, RNF34, SLC35E2B, MAMSTR, MSH5, ADCY5, AKR7A3, H2AC4, MST1R, INO80, MTNR1B, DBP, GPN1, SPIRE2, IGF2BP2, PHLPP2, NR4A1, WDR90, TRIM14, APOC1, PDE8A, SPI1, PNPT1, IL17RB, JMJD7, FCAMR, BAG6, ACVRL1, SLC44A2, DEFB136, TYRO3, VARS1, MAP3K6, SCAMP5, PLEKHA1, TRIM39-RPP21, WRN, SGCB, NPR3, CAMK2N1, DAXX, GMDS, OR12D3, NCR3LG1, ASPHD1, DMWD, KLF1, TLR10, LRRC37A, C19orf38, BAK1, CCDC88B, ST3GAL4, ARPC1A, ZNF180, BTN2A1, NOP58, MYEOV, SLC17A1, SMARCA4, HOXA1, MIEN1, IL4R, RPAP1, CDKAL1, CCDC33, GIGYF1, VPS33B, BHLHE40, SZT2, TRPM8, PDAP1, ZPR1, TMED1, ARHGAP42, C1orf35, PTPN11, TRIM10, COG2, RASGRP1, KCNH6, TRIM27, OR12D2, MUC22, SFTA2, EBF1, ARHGEF28, DHX38, HLA-A, LIPC, PPP1R18, PHRF1, LRRC36, HOXA2, ABHD17C, ABCB8, LY6G6C, SIDT2, OR2W1, PCGF2, CELSR2, CILP2, SLC1A2, PTPMT1, XPA, HSPA1A, GATA4, NSF, XKR6, PHF20L1, LTAP1, UBXN2B, IL4, YJEFN3, FARSA, IL18RAP, CYB561D1, EPPIN-WFDC6, PLCE1, DNAAF11, SACK1E, H4C8, RMC1, KIF7, MSRA, ABO, WIPF1, MAPKBP1, UQCC2, PDE4A, HOXA6, CARM1, AARS1, HDLBP, ACBD4, SNUPN, SNX33, ANKDD1B, HOXD1, SAPCD1, RPS6, POU5F1, RGL2, PPT2, GLYR1, CD247, SMAD7, TSC22D2, GTF2I, KPNB1, STAT4, C6orf47, NKX2-3, LPIN3, SYCE2, NLRC5, FGF21, SH3PXD2A, REEP3, DNAJC5, TNFSF13, ZNF276, PLOD1, HHIPL1, PIGV, BTNL2, EGR2, HFE, STAM, FCER1G, HOXA11, PTPA, FLT3LG, CAPZA1, IDE, OLFML3, H3C1, C16orf86, SFN, DDR1, SORT1, P4HA2, ZDHHC1, CSK, NFATC1, ARMC2, GUCY1B1, VGLL4, PCNX1, GPN2, PLCD3, FAM149A, AP4B1, TMEM170A, HOXA4, EDC4, ATXN2, MLF1, TBKBP1, ENPEP, TRIM38, IL2RA, PSMB7, SHC3, RAD50, CEACAM16, NDUFAF1, NEU1, SLC66A1, CALR, CDSN, ACAD10, LKAAEAR1, MICA, NFKBIL1, RING1, ADAM19, STAT2, TLCD3B, NEU4, ZC3H7B, KDF1, H4C9, CEACAM19, CDC25A, TMEM106B, SETD1B, AZIN1, TMEM225B, VIL1, TULP1, ZZEF1, OR5B2, SON, KCNH2, HLA-F, WBP1L, KLHL21, CDC16, KCNK4, AGER, SIX5, CCDC116, METRN, PKHD1, MLN, H2AC6, KRTCAP3, PLIN3, PLEC, BTN2A2, KIAA0040, TMEM71, MICB, COMMD4, SLC2A4RG, CCNE1, USP36, CD302, NAA38, TUBB, TTBK1, UBD, ELAPOR1, H4C1, DCPS, AKR7A2, GNAT2, RHOF, ZSCAN23, POC5, ABT1, CSNK2B, LSM2, CCNY, GRINA, RAD52, HLA-DRB5, PRMT1, WNT9A, BOLA2B, BCKDK, SLC22A2, CSPG5, GRM8, SLC17A7, OR5B17, IRF3, H2BC12, WDR36, ADCY9, CD226, EIF5A, RORA, PAFAH1B2, ALDH2, APOB, UBE3C, SPC24, ST3GAL5, GDI2, IRF4, CADM2, LMNTD2, C1orf210, TNFRSF6B, PGAP3, HLA-E, SCAND3, APOA5, CYP26A1, CFB, SNRPC, APOF, GAL3ST2, CEMIP, ATP2B1, PLPP5, BTN3A2, RGS19, PRDM16, SLC7A10, PSMB3, EPPIN, THAP3, CA11, MDC1, RIN3, TAP2, TPO, BCAP29, UNC45A, CD86, CEP128, SDR9C7, INSR, BCAM, LOC100996598, SH2D2A, GLB1, USP34, LRRC10B, PSORS1C1, CDKN2A, LANCL1, HOXA9, PDPR, NEK10, C12orf43, OR2B2, HSPB2, TRIM39, GTF3C2, PLG, ZBTB12, CDK10, CEP68, RTP2, OASL, TOMM40L, H3C7, CSF2, TMEM219, RANGAP1, LMX1B, TYK2, MACIR, FAM222B, TBL1XR1, NRN1L, MAP3K11, GPSM3, HSPA1B, EIF4A1, ILF3, MPV17L2, DNMT3A, MED8, HNF1B, ZNF655, SLC9B2, FAM117B, TRAF4, COASY, SCYL1, RAD51B, INAVA, JAK1, MED24, VAV3, TDRD1, ZMAT5, AGO2, H4C11, CNR2, POLR3H, COMT, WFDC6, HIPK1, LRRC3C, ZNF23, EPPK1, ZNF668, SYN2, MEF2D, DIXDC1, MAP2K6, PHTF1, ANGPT1, TNKS, DDX19B, MARK3, IL1R1, LY6G6F, CFAP68, BTN3A1, PCDH9, SPHK2, VWA2, UCN, BLTP1, ZNRD2, EHBP1L1, SLC22A3, PEAK1, FUT1, STAR, SOWAHA, LRPPRC, TRIM72, SUPT7L, HSF2BP, SPG7, ITPR3, PCCB, DOK7, TRIM40, OR4X2, PPP1R1C, IRAK1BP1, MMEL1, APOC2, RETNLB, ZSCAN26, ARID5B, CLEC14A, RNASET2, APOA1, POP7, IFITM1, RPS6KA4, PDLIM4, VPS52, TANGO2, PSKH1, ALG9, CYP17A1, HLA-DQB1, PHACTR1, SDF2L1, EHBP1, DOLPP1, PIH1D1, DDX19A, ADCY4, ERMAP, SLC7A6, TGFBR3L, RNF123, UBN1, H2BC14, PBX2, GNGT2, TAPBP, PYDC1, B3GALT4, ULK3, WNT3, PRAG1, DNM3, RERE, CLEC16A, NGF, ZGLP1, C1GALT1, CHDH, RHOT2, SPATA2L, MRPL23, FAM167A, EVX1, LRP1B, PRKAR2B, CAPZB, FKBPL, MTHFR, BTN1A1, SLC17A4, CEP43, PRRT1, TNFSF12-TNFSF13, MPL, FAM219B, POLR1H, GSDMA, SLC22A1, TPD52L3, TCTA, SEM1, SLC39A13, SLC12A4, YEATS2, CYP1A2, D2HGDH, BRAP, GAS7, IKZF3, CWH43, WDR12, KYAT3, BATF3, RIPK3, MKRN2, ALDOA, SOX18, IBA57, IL15RA, STRA6, HLA-C, TACO1, CLCN6, COG5, RNF39, MPPED2, H4C2, CD164L2, ABCF1, PHB1, ICAM3, EP300, RPL41, GPR4, NCALD, ARRDC5, APOE, TASOR2, ATP6V1G2, CLIC1, PHF19, PMFBP1, NADK, LRP4, PRRT2, MTCH2, SPATA13, HLA-DMA, H2BC13, BAHCC1, JMJD8, CUX2, SEZ6L2, MANSC4, NELFE, PSRC1, NDUFAF7, LFNG, DUS4L, WFDC10A, CTRB2, PHF23, SP4, NPM2, TGFBR1, IER3, MOG, MEF2A, ATG4C, JUND, MRPL55, PTP4A3, RTP3, ZBTB10, ONECUT1, ABCC10, H4C3, MIA3, SWAP70, PPP1R37, KCTD11, SIPA1, MAS1L, PRR36, IL36R, RXRB, KCTD13, HMGA2, TBXAS1, CTDNEP1, PSMC3, IL18R1, TOP3B, CXCR5, TRMU, MLLT6, WDR46, CCNT2, PDCD1, NOS3, DXO, ANKRD11, KLF14, MRAS, CCDC121, PPM1G, DAG1, CRYZL1, ACO2, OR14J1, RBM17, SH2B3, ZNF589, CTRB1, CD274, LPAR2, DNASE2, EXOC2, SPPL2C, EBF2, CRTC1, TSSK6, ZSCAN16, CCDC134, AMIGO3, LPL, GATAD2A, TLE1, ZNF512, HSD17B1, NAB1, ENDOU, WNT16, APOA4, STAT3, H2AC11, RAF1, LPA, NUDT5, RNF5, AKR1B15, ABR, ANGPTL8, NRIP1, RCAN3, CACNA1D, SCAMP2, CCR1, ABCA1, RAVER1, PNKD, PPM1E, VARS2, MLXIPL, INO80E, ANGPTL2, GPATCH3, KCNQ1, NPC1, LCAT, OR4C3, PHF1, RELB, RUNX3, TTLL6, FBXO46, RRAS, CYB5D1, DGKZ, FGD5, STAT6, MPDU1, AMIGO1, MAT2A, HTR4, UPF3A, CCND2, NCOA7, MAML3, PPP1R10, KCTD19, GDPD3, NPPA, TMOD1, JMJD7-PLA2G4B, OR2H1, ZNF623, ZFP57, ITK, RNASEH2C, PSMD3, BRD2, ZNF311, CDC37, ANTKMT, PCSK7, MRPS18B, GBGT1, HLA-DMB, SLC25A46, BCL2L12, OR10C1, CARMIL2, USP4, CYP11B2, NANS, IKZF4, AFF1, MANEAL, IGF2BP1, PRKCQ, GPANK1, RHOC, NT5C2, PRR3, CLPTM1, HLA-DPA1, IQCH, DVL2, STMN3, ENKD1, REXO1, ZNF19, PABPC4, CYP21A2, TIE1, CHAC1, TBC1D19, FHL5, GOSR2, PRKCE, PA2G4, EML2, TFAP2B, TRMO, OR5B21, SCAF1, HLA-DPB1, XPO7, DHX58, TBX2, VKORC1, HPDL, DRD4, ZFP91, KDM4B, MUC5AC, ATP1B3, TPM3, ZC3H10, ZSCAN12, CDK2, H3C2, CALCRL, PDGFC, WNT9B, ARID1A, TBCE, OR2B3, CENPW, AGT, PTH2, PPARG, NEK6, BUD31, DCAF7, IL21, H1-4, ZKSCAN3, SBF2, KLHL42, CDKN2B, STARD10, KLHL26, MAF, FAM180B, OR5V1, AMH, KIAA2013, PSMC3IP, IFITM5, KAT8, ELOA, DNAJC14, CAVIN1, FUT2, VDR, ANKRD36B, ATP12A, AP3S2, AP5B1, CERT1, AS3MT, HLA-G, ANK1, HORMAD2, NEIL2, CPLX3, MARCO, KLRB1, IBSP, PVR, FCN3, STAT1, SLC38A3, TBL2, ANGPTL3, FES, ZNF821, H3C12, NAGLU, WFS1, GPX1, SLC2A4, MYBPC3, BSN, COL11A2, CHMP4B, MED7, DPEP3, PFN3, FBN2, ZNF789, DOCK7, ZNF831, NPBWR2, VEGFA, ARPP21, TAGLN, ZBED8L, KIFC1, RELA, TUBG1, CISD2, ARVCF, MXD3, TRIB1, BMAL1, CTSB, C1orf122, SPINK8, F2, RNF214, SNAPC2, NPC1L1, UBE2L3, SNRK, H4C13, SDK1, FSTL5, IL13, RAB3A, MAZ, ZNF318, MAPT, BAZ2B, PFDN6, SSTR3, CDC20, NUTF2, OR5B12, B4GALNT2, TIMP4, RARB, RSPO3, ZEB2, NME6, DPEP1, CRK, MAPK3, PARP10, C4B, FIMP1, UBE2D3, PTCD1, HLA-B, RHBDL1, H2AC16, H2BC1, CPSF4, C1QTNF4, RBM33, ST7L, HEY2, DEFB135, ADO, ATP6V0A1, FCHSD2, KCNK3, STUB1, IL33R, HEMGN, MAN2A2, RPS26, DCUN1D4, SUOX, CNNM2, THAP12, IST1, FANCA, GABARAP, GUCY1A1, ACP2, MYO9B, PGA3, TAMALIN, ALDH9A1, CCDC92, FBXW8, ZNF165, CPSF6, C6orf136, BACH2, RNF181, CABP7, STX4, GRK6, TNPO3, TNFSF4, SPATA33, CWF19L2, TRANK1, ZNF652, FKBP5, SLC9B1, HSD17B8, BTBD9, FDFT1, LRP1, ZKSCAN5, HSPB9, RHOA, CPA3, PMEL, EHMT2, NOSIP, B3GALT6, RGL3, FURIN, NAT2, FZD9, FARP2, CAMSAP2, ABCG5, CD44, ATXN1L, FOXC1, HAVCR1, TOMM40, THRA, IGF2R, VWA3B, RPL18, YIPF2, H2AC8, TBX6, RAPSN, IL2RB, LIN28B, PTPN9, KLRD1, SNX17, CBLC, WDR24, SLC7A1, H3C3, BCAS3, ZCCHC7, PCSK9, CRAT, TOB2, ELP5, SLC2A6, PLCG1, MST1, MLH1, GRP, FTO, ST3GAL2, MVP, KMT2A, LRRC8E, KDM6B, IP6K3, ACD, TCF7, MPV17, APOC3, NEMP2, NCBP1, ATXN7L2, MRPS35, SCARB1, NUP160, TIMM29, H1-2, AAGAB, GPBP1, IL5, TSTD2, ARAP2, GFUS, RGS5, UNK, ZGPAT, GCKR, BUD13, PCDH18, TEX14, ACMSD, HLA-DQB2, APOC4
Column: 41467_2019_9572_MOESM7_ESM.xlsx-Supplementary_Data_5-Unnamed_1
Caption: traits and a total of 1,841 significantly associated unique genes were identified (Supplementary Data **5**)  Supplementary Data 5

Paper: PMC6478889
